Paper: PMC13778551 (part 1 of 2)
Source: Rummagene, which extracts columns of genes from supplementary tables. Genes are given as human symbols even where the study used another organism, and not in the table's order.

Column: pnas.2624410123.sd03.xlsx-Dataset_S3-Unnamed_3
Genes (1764): MARCHF3, SAP30, MSN, XKR6, GAGE13, MYO9A, WWC3, KIF3B, SYTL2, TRIO, LRRK2, HDLBP, SAMD7, SHROOM3, PIP4K2A, ARPC2, BRD2, PIK3CG, FBXO21, EXOC4, UBQLN1, TRIB1, BCL2A1, RCAN3, ZNF250, GINS2, MDH1, HS2ST1, ROR1, CDK17, NOD1, MADD, CEP128, RPS19, TXNRD1, RBM6, ZNF595, EEIG1, ACOXL, PLEKHA2, TTC27, TTC7A, IL19, TMEM64, HLA-DQB1, LMAN1L, PRKCH, RAPGEF5, MOB3B, ING3, NCBP3, ZNF383, ARHGAP26, SMAD5, NR1D2, RNF44, OLR1, SLC2A1, RBM47, KIF5C, KDM8, ARHGAP22, KRTAP16-1, TMEM87A, CCDC141, LAMP3, TRABD, NARS1, IFNGR1, PNRC2, B4GALT5, PIKFYVE, CDK13, SLC9A9, BMF, IRAG1, VAV1, MAML3, FOXN3, PTPRD, BRD10, SDCCAG8, DYRK4, CMTM6, RIC1, P2RX1, GPR141, NEB, TMEM156, TRAPPC9, MYBL1, TNFSF8, DTD1, CYTIP, IL22RA2, WDR91, WASF2, RGS13, BANF2, SUGCT, TCEA1, PLVAP, ORAI1, ZNF487, EVC, SLC15A4, MGMT, CIITA, PLGRKT, LOC728743, ARGLU1, ZBTB6, SORL1, MAML2, FAM107B, LEKR1, AP4E1, ADGRD1, RABGAP1L, DTX1, ZNF395, ZFAND3, SRD5A1, PIK3IP1, SNX30, TRPM4, SLC4A10, UBE2J1, WDR36, PDZD2, ZBTB16, MAPK8IP3, COX20, MBNL1, JSRP1, ZFAND4, TMEM132B, MARCHF8, ATM, CDKAL1, CAMKK2, KIF16B, CBLB, DENND2D, MSI2, FRMD8, PCDH9, TACC1, RNF216, TCF3, MAP4K3, C3orf52, SS18, LRRC2, GLB1, AIM2, PPP6R1, DTNB, GOLM2, HELQ, DEAF1, LHPP, BDH2, PLEC, CSF2RB, CYP7B1, FNTA, LSAMP, SH3KBP1, UBASH3B, C11orf24, GRK5, SPTLC2, AHCYL1, FAM53B, UQCC4, SHISAL2A, LMO2, DENND6B, PLXND1, TGIF2-RAB5IF, CUL3, BAZ2A, CDCA2, CABLES1, PPP1R18, MPEG1, PBX4, TRAFD1, EGFR, PUS7, HACD2, TRIM37, CARHSP1, ZFYVE26, THEMIS2, SULF2, FRMD5, NUDCD3, ENPP3, CCNI, RBL1, MAT2B, CPQ, MFN1, STK40, CASD1, QTGAL, DPH7, AGFG1, KBTBD8, IRAG2, STRAP, POLI, CCDC88C, BMPR2, CACNA1C, NFATC2, ATXN10, CD99, PRDM1, BCL11A, DPYD, KLHL14, TRAF3, TMED8, LTF, SHCBP1, ALPL, RHOBTB2, SYBU, PHLPP1, TEX14, TSPAN13, FMO1, ZC3H7A, PLA2R1, COBLL1, EEPD1, CTBP2, RASGEF1B, CD180, METTL8, FMNL2, OLFML1, MYO5C, TSC1, MAN2C1, PDZRN3, LILRB1, CD79A, IL1A, BASP1, RBM26, C12orf42, RGPD1, AGBL4, TPST2, QSOX2, PSMA8, MYL12A, RNF41, KCNAB1, SP140L, FLI1, EPS15L1, SPAG16, CD84, FOCAD, NT5C3A, DAAM1, TUBA1B, KMO, BCAS4, COL19A1, CEP120, SFI1, FBLN5, NAA25, ZBTB38, CARS2, PICK1, MAP7D1, S100Z, SYNE2, CENPU, CTNNBL1, TSC22D2, LNPEP, ARHGEF12, PRKG1, RERE, RPL7L1, SH3TC1, UBE2E1, MAPKBP1, CDC42BPB, DPYSL2, TNS3, XPR1, EHD1, MCM5, RRAS2, SLC24A3, NRP2, AP3S1, PTK2B, PNKP, RFTN1, GSDME, PKHD1L1, SMIM3, OSBPL8, RNF6, PDXK, KDM4B, SMAD2, CHLSN, ANKRD46, TRIP11, CD69, SAMSN1, CADM1, FNDC3B, PGGT1B, ATP2A3, KATNAL1, COX18, CLECL1, CFAP299, QTMAN, TMEM243, IFNAR1, ZNF101, SYNE1, SIK3, IDH2, FCHO1, TBC1D1, CYRIA, MYO7B, DPY19L2, TRIM22, MAPK1, SRGAP2, TERF2, HSH2D, NUDT4, RAC2, PPHLN1, DIP2C, DYNC2I1, ERC1, TMA16, CAMP, CERS6, NELFB, SLC38A1, ALPK2, RASGRP3, KCNJ1, SERPINA12, TXNDC11, FKBP5, PALD1, BTRC, P2RX7, WDFY4, SLC41A2, ZNF140, PPP1R14C, CBFA2T3, PDE4A, CTIF, CCL4, ELK3, LCK, SLC9B2, RCSD1, PHAX, CNOT6L, PARP11, TLE4, SPATA13, NUP160, RGS8, TMX4, DAD1, PNPLA8, OGT, PHF3, MCTP2, MGA, SESN1, CRELD2, FBXO10, CTSB, IRF2, PHF19, FCRLA, POU2AF1, PDE8A, SLC23A2, FAM193A, TRERF1, TASOR2, SHE, RPSA2, CTSS, RBFOX2, MDM4, CSTF2, DIPK2A, RASSF3, RAPGEF1, SYNPO, MCPH1, STEAP1B, MAPK14, TXNIP, OGG1, CFAP58, ST8SIA4, AP3B1, SORT1, SC5D, BLOC1S6, UBE3C, AFF1, LPIN1, FBXW7, ZNF3, RASSF4, PAG1, LMTK2, ANTXR2, PPM1K, SLC38A6, ZNF107, RPRD1B, CREM, PHACTR1, KLF8, NFX1, FGD6, GPR68, SEC14L1, ZBTB10, FNBP1, ZBTB47, FOXO1, ARMH1, NIPAL1, GPBP1, KLF6, AMZ2, CCL3, KCNN3, ACRBP, POLR1A, RFX2, TRAM2, LYN, LYST, JAKMIP1, LIMD1, BICD1, MAP3K4, SIPA1, PCNP, PRKCE, RABEP1, FAABTP, ALOX5AP, LAPTM5, C2orf42, FRMD4A, RGS20, ASIC2, CCDC91, MRPL44, PTPRT, MROH1, LPXN, TCAF2, ANKRD30BL, SLAMF1, JAZF1, POLR1C, DICER1, CCDC6, HVCN1, TPCN2, DNAJC15, EML6, NOTCH2NLC, ZFY, SOBP, SYK, DUSP10, COL9A2, PRPF6, CSNK2A2IP, CNTRL, FCRL1, KCNA6, FOXP1, NFAM1, SLC16A4, CRYBG1, MACROD2, SHLD1, KLHL5, STRBP, RNASET2, PIGL, SMIM35, SIDT2, VPS39, HPCAL1, SPINT2, BRD4, PASK, SNED1, SWAP70, CLCN3, NTRK2, RGS1, HERC4, CEP57L1, THAP3, ERICH6, ICA1, SCRG1, GTF3A, USPL1, APBB1IP, NLK, TMED10, TAL2, RSF1, KLHL18, ARID1A, GTF2I, SLC16A7, VXN, B3GNT7, ZSWIM9, TSHR, TNFAIP3, SGPP2, ERC2, IDUA, PPM1L, CHD9, USP37, RNLS, ABI1, SMARCB1, CD86, LCP1, HDAC4, IL1RAPL1, FMN1, SNX3, HSPA4, GCNT2, UMODL1, SNX9, RUNX1, HDAC1, EHMT1, SH2B2, EPB41, LIMS1, ASAP1, PCED1B, TNPO1, AK5, ARL14EPL, CD81, RAB5C, PPP2CA, ACOX3, PTPN6, ZDHHC14, COTL1, PRPF38B, RHBDF2, LRIG1, AGMAT, TRAPPC10, CDR2, TAPBPL, UCP2, SNX2, GRK2, CNR1, SCAMP5, LONRF1, PTPN1, RPTOR, FRK, ZFP36L1, CPNE3, RHEX, ABR, PRKCB, CDK6, TBC1D22A, PXDNL, CPAP, HECW2, CHCHD6, RHBDD1, CCDC88A, PRRC2C, CUEDC1, GCN1, TADA3, STAT3, TG, PAN3, RBPJ, SH3BP2, ANXA6, CSMD2, PLCL2, CEP85L, AKIRIN2, PTPRQ, TVP23A, DIAPH2, PKD1L1, RNF138, NUBP1, GRAP2, GMDS, ANXA4, SLCO5A1, FGF12, TLR6, IFNLR1, IL1RAP, FAM20B, NSD3, TRIM25, MAG, NUP210, CCDC12, LYPLA1, IKZF1, CHRNA1, ADA, HIP1R, JAK1, STRN3, PIK3AP1, MOB3A, IL40, BCL3, MANBAL, SULT2B1, BICD2, KDM3A, SELPLG, APBB2, NUB1, DRC10, DBNL, HNRNPUL1, CC2D2A, UGGT1, JUND, CTBP1, ZBTB17, DOCK1, SOX5, FRMPD3, RUFY3, ZNF106, MRPS35, SPOCK1, HLA-DOB, WDR27, SHANK2, INPP5D, AFF2, APBB1, OTULIN, LY9, NIN, CHD2, TSC22D3, CAMK2D, SLC6A6, USP8, STAM, AMN1, SSH2, GOLGA3, ARHGAP4, NIPAL2, CD58, BANK1, MAP2K1, BCAR3, HLCS, PAOX, TXLNG, HSPG2, CUX1, CPNE5, BCOR, RASGRF1, CLEC16A, HAVCR2, NCOA3, USP33, UTRN, ADPRHL1, GABARAPL2, SLC22A5, EFNB2, CYTH1, NADK, PRDM2, SNTA1, IL4R, CTSE, SEC24D, CCR6, PRKCI, PUS10, ABCA6, ERP44, RBBP5, TEX9, PDE8B, VWA8, ZNF609, PITPNC1, STAMBPL1, PSAP, UNK, BCL7C, BLM, PPP1R16B, CNST, AGPAT4, DAP, IQSEC1, DENND5B, WIPF1, UST, ZMIZ1, DENND4B, UBE2Z, AKAP19, FAM76B, ERCC6, UHRF2, PLIN3, REPIN1, GBE1, SLC2A5, INPP5A, ITPKB, DNAJB2, NELL2, LPP, PNOC, COMMD8, PIK3C2B, CXXC5, CNR2, ST3GAL1, MGAT4A, KLC1, THRAP3, CCM2, SMC6, OAS2, GRM8, ZHX3, OSBPL3, JMJD1C, USP34, CHST11, RAP1B, PRTFDC1, PAWR, SPOCK3, YIPF1, TTI2, BICRAL, CSGALNACT1, TRIM41, INTS7, ARHGEF7, MEGF11, GLI3, RBFOX3, ATP1A1, SPTBN1, SNX11, CPM, IRF8, LBH, TBC1D4, GAB2, SNX22, COL9A3, DEPDC5, CCDC102A, MTSS1, SASH1, OPRL1, QPCT, SORCS3, SLCO4A1, BRIP1, AKNA, MKLN1, MPZL3, ANKRD13A, NIBAN1, MX1, TMEM131, WDR74, ATG7, TLR1, KCNH8, KANK1, XKRX, ARSB, A4GALT, RNF145, EIPR1, VOPP1, CDC42EP3, MIDEAS, CCNG2, SLAMF6, CGNL1, CDH15, STX7, INPP5B, CMIP, HPSE2, SLC38A9, CDCA7, MAP1LC3B2, RCBTB2, ATP10A, GRAMD4, NOX3, MCC, GGTA1, NUDT13, SNTB2, MEF2C, ZNF407, SP110, CSRNP3, EHD3, ARL6IP5, CADPS, ANKFY1, SIDT1, ABI3, ARHGAP44, CLCN4, HERPUD1, SCYL3, RPS6KA5, BRI3BP, ACY3, REEP5, RIPOR2, SEMA4D, KANK2, SLAIN2, PTPRC, SCNN1B, ZFAT, RAB30, NUGGC, TMIGD3, USP15, STK16, STK4, ATOSA, MANBA, MICAL3, EMB, FBXO38, CYBA, ZNF398, RSRP1, RASSF2, TCP11L2, SEPTIN9, EZH1, GATAD2A, PMAIP1, STT3B, MYBL2, MRPL42, NIPA2, MYO1E, PNKD, NEK8, NLRP11, RSPH14, MYO1D, USP6NL, OSBPL10, HIVEP1, DOK7, ACTRT3, ATF1, NPAT, KDM2B, RIN2, STAG3, MAPRE2, ADAM19, LRRC1, TSHZ2, CNTN6, MYRFL, SGCD, SERPINB12, PIGT, TTF1, SV2C, TMEM229B, CITED2, PDE4D, SLC60A1, HIVEP2, IMP4, SLC39A12, NDUFV2, SCPEP1, DUSP22, COL23A1, POLK, RIOK3, RNF144A, PPOX, RASSF6, TK2, SNX8, CABP4, FAM194C, ARHGEF18, NCOA7, PHKB, PPFIBP2, DRAM2, SLC7A6, CDK19, LETM2, CYREN, MAPKAP1, MYBPC1, ITPR1, IDE, CARD11, FLT3, PDS5A, JARID2, NPIPB5, SETD7, LSM14A, LRRK1, PTPRO, PMEPA1, STIM2, DYRK1A, SNAP23, JDP2, SKIL, CNNM4, GRAPL, CEACAM21, SDK1, NEK1, CYFIP2, ZBTB20, RBM38, C9orf72, IKZF3, PSMA6, BCL2, RTKN2, NTNG1, GCSAM, E2F5, FGD2, RMDN1, PLXNC1, TTC9, GSTA4, PPP4R3A, PRPSAP2, COA1, CD22, CEP43, SARAF, CCDC106, XYLT1, PLEKHG1, SLC9A7, ACSS1, MGAT5, AUTS2, WDFY2, NAV3, DMD, ARL5A, RFC1, MED12L, BATF, PAFAH1B2, TFEB, TRAK2, ATP8A1, GRIP1, ANKRD53, SMPD4, DHRS12, GAP43, MBNL2, WDFY1, STARD13, SLC45A3, RGS7, PPP2R5C, SLC1A2, GFOD1, LARGE1, RGS6, NEDD9, SLC25A13, ACO2, USF3, BIRC3, SCARB1, TMSB4X, BAIAP2L1, SGMS1, NREP, VAC14, PARVB, NDUFAF6, GDPD5, CSK, RARA, ITPRIPL2, MTIF3, IRAK2, FBXO31, WNK1, BACH2, GGNBP2, GPAT4, MAP3K5, TCTN1, CLN8, THAP1, RAD18, GPR15LG, WDR81, TLE1, FBXO5, C20orf96, DEGS1, RECQL5, ARID5B, SLC37A1, RUBCNL, ELAPOR1, MAST2, SYVN1, C10orf67, RBM44, CEP135, NDC1, FGD3, SCN4A, ST6GAL1, RNF144B, PDLIM2, BMPR1A, BANP, GRIK1, RANBP2, ADARB1, CD55, RIN3, KDM6B, IL2RA, PHTF2, UQCC2, SCAF8, UQCRB, PARP4, SAMD12, MDFIC, CCDC62, MFAP1, PRLR, ZNF775, C2orf76, PEX39, CCDC73, ZNF664-RFLNA, EFL1, RPA1, GPR137B, VAV2, CD247, SLC12A3, BICDL1, NFKBID, EBF1, DENND4A, SLC4A8, MFHAS1, MTA3, PTAFR, CRTC2, SEC11C, PDE4B, UBE2O, TAPBP, ATG4C, JADE1, WNK2, DAZL, NEDD4L, FOXN2, PUM1, PRAG1, KLRD1, PRKCA, KCNK5, MAK, MEN1, FUZ, AEN, CHST9, ARID1B, GNA12, CLIP4, ANO6, RAB11FIP1, BAIAP3, CTPS2, MOB1A, PARP14, CXCR4, PARP15, AMOTL1, FOXO3, SIPA1L3, CNKSR2, MGAT1, INO80C, CTSH, ELMO1, ST3GAL2, PARP8, SUSD6, NCKAP1L, RNF14, MAP3K1, PARP1, EXOC2, HMGB1, MNAT1, NTN1, TNFRSF10A, GCNT1, OTUD5, IRF5, WWOX, TRMO, GALNT2, TMEM154, TLR7, FOS, CYBB, KLF13, RESF1, TRAPPC12, EGR1, KDM4C, NFKB2, LHFPL6, MICAL1, HIP1, RNGTT, CHST10, ERGIC1, PPP3CC, ZNF292, ZC3H12D, SMIM20, UBAC2, SORD, PRKD3, SZRD1, SERTAD2, DENND3, NAV2, ESR2, CLIP1, PDIA5, ZNF732, PHC3, SMAD3, GAS7, HDAC9, RSPRY1, RBM33, PSMA4, USP7, HIVEP3, FCRL2, BFSP2, SERF2, EPS15, PAPSS1, FBXO16, LPIN2, FBXO11, BROX, SRGAP2B, DLG2, CACNB4, GNG7, SLC44A5, CD5, ANKRD11, PTPN3, HIPK2, RNF8, ATG16L2, NTPCR, PDGFD, SETBP1, RAD51B, HDAC7, ETV6, TLR9, BACH1, FCHSD2, FCMR, NRROS, DNASE2, DLGAP2, RUBCN, MS4A7, PTPRE, TBC1D2, SLC8A1, LRP1B, RNF175, RNF122, GRK3, SAMD4A, PACS1, CASP8AP2, MYO16, PEAK1, VGLL4, FFAR1, DNAJC10, AHI1, SH3RF1, SYT16, AOPEP, FARS2, MAP3K14, ETS1, TNR, FAM3C, PUDP, XCR1, FNDC1, LTBP1, POU2F2, MTUS2, MYO9B, HHEX, DNER, TAGAP, ARHGAP25, CBL, SPMIP7, PRICKLE1, DCAF12, CFAP251, XPNPEP1, SYAP1, PDE7A, PLEKHG7, WDR7, CTLA4, COPS7A, ASB13, MME, NFASC, MEF2A, SMAD7, GIT2, TTLL11, TAF4B, TOR3A, CDK14, CAT, DOCK10, ACYP2, GPR65, OGA, TMEM132A, ITPR2, AMFR, ECHDC1, PMFBP1, ZNF532, INTS6, ALDH1L2, GRID1, CD74, NR3C1, PALM2AKAP2, MUC20, PTPRJ, EPRS1, RO60, HERC3, ELP3, SUSD3, CHSY1, TBCD, CYBC1, ZNF33B, ZDHHC11, MTOR, BLNK, MMD, SH2B1, RNF4, PLA2G15, NEIL1, SYT17, ASB2, ZNF367, CMTM3, FOSB, TBC1D14, SRGAP2C, GABBR2, NGEF, CD164, LYL1, MBD2, GPR160, DOCK2, SYNDIG1, EEF2, LYPLAL1, EGR2, UGT8, SNX29, ZNF141, TSPAN14, GRB2, NEK6, TEX29, TLL1, ST18, P2RY8, PCDH15, DBNDD1, CRADD, CIAO3, MAD1L1, PTPN2, RAB3GAP2, DUSP6, PLG, KCNAB2, CFLAR, LYSMD2, SIPA1L1, ZPBP2, C16orf46, TNKS, ADAMTS19, IL21R, P2RY10, PDIA6, RIC8B, ZNF831, EVC2, LRCH1, CHL1, INTS10, ATXN1, KCNMA1, NSMAF, YWHAQ, BCL2L11, TNFAIP8, CCDC90B, SCRN1, YPEL5, STAP1, PLPP3, SLC44A1, GNG2, ARHGAP24, HTR3A, PPP3CA, ABCA1, KIT, SENP2, GMFB, RABEP2, SLC1A5, SPRED2, GPR173, GALNT6, CD53, SEL1L3, NAB1, BCL6, AFF3, SDK2, CNTNAP2, DUSP1, ZNF143, NSMCE1, MAP2K3, PXK, IGF2BP3, RC3H2, FAM78A, POU2F1, ACKR3, NUDT17, HMCES, RBIS, ARPC1B, CD72, USF1, ANK3, LIMK1, ZNF700, PDSS1, SMG6, TIAM2, RHOH, KIAA1549L, HRK, IRF2BP2, CLTC, PKIG, UPF2, SREBF2, POU2AF2, USP22, MRTFA, UBAP1, HSPBP1, TMEM40, ADK, DCTN6, NCK2, RCAN2, GNB1, TLE3, DPAGT1, OPA3, DOP1B, CASK, TMEM131L, MS4A1, KATNBL1, ANGPTL6, SLC15A1, IL16, ADAM17, GAB1, CAPN14, H4C8, SGK1, VNN1, SERPINA11, ERCC1, ARHGAP10, TSPAN33, SIAH2, VMP1, GPAT3, NRCAM, LRRC32, MECOM, SLC44A2, ARHGDIB, ISG20, DGKD, CD96, GPT2, NCOA6, RYR1, ATP6V1E1, CENPM, TXLNB, SPATS2L, PLEKHF2, WDTC1, ITSN2, ATG16L1, SMIM14, SP100, DNM3, B3GLCT, DDX46, ASTN2, RAP2A, MYL2, UBE2N, NCOA1, CLCN6, AGO2, ACAP2, MAP3K7CL, FGGY, NPIPB11, CR1L, KPNA3, ZEB2, SLC25A38, NBAS, TIFA, SFMBT1, TP73, CSRNP1, NUDT15, ORAI2, RCOR1, CORO2B, ANKRD33B, KLHL6, JADE3, DOT1L, PRDM15, VAV3, CNDP2, HMCN1, ANKRD44, WDR86, ST14, NANS, CARMIL1, TP53BP2, SGSM3, MARCHF1, RHOQ, ELF1, HLA-DMB, MOB1B, MLLT10, IRS1, HPS3, KLF12, TOX, ARHGAP17, CAPRIN1, NSUN4, TBX15, ILDR1, ARMH3, CD83, CDV3, ARHGAP15, PRR5, BTLA, PIP5K1B, SMAD1, ASH1L, NLRX1, UBXN11, AMPD3, ZNF791, DNAI7, TMT1A, PLAC8, PAX5, SEC62, ZBTB43, CDYL2, RFESD, EP400, FABP7, ERAP2, DNAJB12, CD82, CCDC191, GDA, GNB5, USP16, TRANK1, EZR, IFT57, SNX5, CREB5, ENTPD4, RPL21, ENTHD1, UBE2E2, UBE2R2, SHQ1, DUSP2, IFT81, DNAAF2, DNASE1, XPO6, CPEB3, RAB11FIP4, MAP6, DGUOK, TOGARAM2, RNFT2, KNTC1, FGD4, PEX5, CLEC17A, NFATC1, EPSTI1, CAP1, LPCAT1, KCNQ3, CCND3, CD38, DEF8, COPG1, SMARCA2, NXPE3, C5, LRRC8C, TM9SF2, RICTOR, ABLIM1, PELI1, KREMEN1, MED26, ZCCHC7, INO80D, NR5A2, MBP, RAP1GAP2, JADE2, BIK, TRIM14, FBXO33, SRSF3, EIF2AK3, ROCK2, MAP4K4, MAPK8, SEMA4B, FERRY3, SEMA7A, ITM2B, DGKG, SLC16A9, IKZF2, GARRE1, MTCL2, PLCG2, LINGO3, SLC45A4, P4HA1, ZNF608, EVL, EPHA4, ILRUN, TCF4, RORA, CCL4L2, SNTB1, STIM1, ALCAM, CLIC4, FYN, IGF2R, ARHGAP6, CORO1A, ABCG1, IFIT3, CHN2, SRC, PNPLA1, DAPP1, LDLRAD4, MRPS27, ADARB2, INPP5F, SPPL2B, STRADA, CYB561A3, NEK10, ZNF721, IKBKB, SLCO3A1, PCCB, PLEK, CELF2, UGT2B17, TMEM117, BLK, ETV7, PHRF1, MAPK10, CCDC69, OGFRL1, AUH, UTP6, SPG7, SLC12A8, ZNFX1, CERK, TGFBR2, NAA15, MAP3K2, TBC1D2B, MS4A12, TAF4, WIPI2, SMAP2, PEG10, FZR1, SUB1, C1orf141, LRRC31, NSRP1, BCR, GPRIN3, TEC, CHMP7, STX18, AKAP13, ST3GAL5, NUFIP1, UGCG, KYNU
